Paper: PMC4202321
Gene lists read by software from the paper's tables and supplementary files (Rummagene). Names were converted to human gene symbols, whatever the organism studied; row order is not kept.

Column: supp_evu181_Supplementary_Table_S1-S2.xlsx-Table_S1-New_Name
Caption: Supplementary Data
Genes (25): KRT1, KRT19, KRT23, KRT20, KRT222, KRT9, KRT73, KRT4, KRT14, KRT6A, KRT12, KRT5, KRT15, KRT7, KRT17, KRT74, KRT18, KRT79, KRT84, KRT80, KRT78, KRT6B, KRT6C, KRT10, KRT8

Column: supp_evu181_Supplementary_Table_S1-S2.xlsx-Table_S2-Old_Name
Caption: Supplementary Data
Genes (12): KRT14, KRT16, KRT10, KRT15, KRT12, KRT20, KRT19, KRT222, KRT5, KRT23, KRT4, KRT80

Column: supp_evu181_Supplementary_Table_S1-S2.xlsx-Table_S2-New_Name
Caption: Supplementary Data
Genes (19): KRT10, KRT6A, KRT23, KRT6C, KRT9, KRT80, KRT4, KRT17, KRT19, KRT20, KRT84, KRT3, KRT15, KRT5, KRT222, KRT7, KRT79, KRT6B, KRT74
